Paper: PMC11075752
Gene lists read by software from the paper's tables and supplementary files (Rummagene). Names were converted to human gene symbols, whatever the organism studied; row order is not kept.

Column: res-134-1006-s001.pdf-12-RTqPCR_Primers_Human
Genes (12): PDE4C PDE4D PDE2A PDE5A PDE1A PDE3A PDE8A PDE7B AKAP12 PDE4A PDE7A PDE1C

Column: res-134-1006-s001.pdf-13-PDE8B
Genes (15): PDE5A ADCY8 GAPDH HPRT1 PDE1C PDE1A PDE3B AKAP12 PDE2A ADCY5 PDE4D PDE3A PDE8A ADCY6 RPL4

Column: res-134-1006-s009.pdf-9-RTqPCR_Primers_Human
Genes (16): PDE4D PDE7B AKAP12 PDE8B PDE2A PDE8A PDE4A PDE3A PDE1A PDE4C PDE5A PDE3B PDE7A GAPDH PDE1C HPRT1
